Paper: PMC11235862
Source: Rummagene, which extracts columns of genes from supplementary tables. Genes are given as human symbols even where the study used another organism, and not in the table's order.

Column: ENE-31-e16206.nxml-TABLE_3-Case
Genes (23): ALS2 ANG ANXA11 CHMP2B FIG4 FUS HNRNPA1 KIF5A LRP12 MATR3 NEK1 OPTN PFN1 SETX SIGMAR1 SOD1 SPG11 SPTLC1 TARDBP TIA1 TUBA4A UBQLN2 VAPB
